Paper: PMC5564565
Gene lists read by software from the paper's tables and supplementary files (Rummagene). Names were converted to human gene symbols, whatever the organism studied; row order is not kept.

Column: oncotarget-08-47296.nxml--Genes
Caption: 20 and Superscript II reverse transcriptase (Invitrogen, USA). The reverse transcription was conducted at **3**  Primers used in this studyβ-ActinIL-1βIL-6IL-17TNF-αTLR1TLR4TLR5Myd88
Genes (5): IL17A, TLR4, TLR1, IL6, TLR5
